Paper: PMC12147389
Source: Rummagene, which extracts columns of genes from supplementary tables. Genes are given as human symbols even where the study used another organism, and not in the table's order.

Column: tjg-36-6-343.nxml-Table_2-Name
Genes (6): RBM15 IL10 ITGBL1 CD163 MRC1 CD274
